Paper: PMC11599368 (part 3 of 4)
Source: Rummagene, which extracts columns of genes from supplementary tables. Genes are given as human symbols even where the study used another organism, and not in the table's order.

Column: 401_2024_2831_MOESM4_ESM.xlsx-8_-_Raw_Scores_Richards-GTR
Genes (1749): AATF, ABL1, ADNP, ADNP2, AEBP2, AFF1, AFF2, AFF3, AFF4, AHCTF1, AHR, AHRR, AIP, AKNA, ALX1, ALX3, ALX4, ANKRD1, APBB1, APC, APEX1, AR, ARID1A, ARID1B, ARID2, ARID3A, ARID3B, ARID4A, ARID4B, ARID5A, ARID5B, ARL6IP5, ARNT, ARNT2, ARX, ASCL1, ASH1L, ASXL1, ATF1, ATF2, ATF3, ATF4, ATF5, ATF6, ATF6B, ATF7, ATM, ATMIN, ATOH7, ATOH8, ATRX, BACH1, BACH2, BARD1, BARX1, BARX2, BATF2, BATF3, BAZ2A, BAZ2B, BBX, BCL11A, BCL11B, BCL3, BCL6, BCLAF1, BDP1, BHLHE22, BHLHE40, BHLHE41, BIN1, BLZF1, BMAL1, BMAL2, BMI1, BMP4, BMP6, BNC2, BPTF, BRCA1, BRCA2, BRD7, BRIP1, BRPF1, BTAF1, BTF3, BTG2, BUB3, CAMTA1, CAMTA2, CAPN15, CARF, CARHSP1, CASZ1, CBFA2T3, CBFB, CBX6, CBX7, CBX8, CC2D1A, CCDC88A, CCND1, CDC5L, CDCA7L, CDIP1, CEBPA, CEBPB, CEBPD, CEBPG, CEBPZ, CENPA, CENPT, CHD1, CHD4, CHD7, CHD8, CIC, CIITA, CITED2, CIZ1, CLOCK, CNBP, CNOT3, CNOT7, CNOT8, COP1, COPS5, CPEB1, CRABP2, CREB1, CREB3, CREB3L1, CREB3L2, CREB3L4, CREB5, CREBBP, CREBL2, CREBRF, CREBZF, CREG1, CREM, CRTC1, CRY1, CSDC2, CSDE1, CSF1, CSF2, CSRNP1, CSRNP2, CSRNP3, CTBP1, CTCF, CTF1, CTNNB1, CTNNBIP1, CTR9, CUX1, DAB2, DACH1, DAXX, DBP, DBX2, DDB1, DDB2, DDIT3, DDX5, DDX54, DEAF1, DEDD, DEK, DENND4A, DLX1, DLX2, DLX3, DLX4, DLX5, DLX6, DMAP1, DMRT1, DMRT2, DMRT3, DMRTA1, DMRTA2, DMTF1, DNAJC1, DNAJC2, DNMT1, DNMT3A, DNMT3B, DOT1L, DR1, DRAP1, DTX1, E2F1, E2F2, E2F3, E2F4, E2F5, E2F6, E2F7, E2F8, E4F1, EAF1, EAPP, EBF1, EBF2, EBF3, EBF4, ECD, EDN1, EED, EGF, EGR1, EGR2, EGR3, EHMT1, EHMT2, EIF2AK2, ELF1, ELF2, ELF3, ELF4, ELK1, ELK3, ELK4, ELL, ELP2, ELP3, EMX1, EMX2, EN1, EN2, ENO1, EOMES, EP300, EPAS1, EPC1, EPOR, ERCC2, ERF, ERG, ESR2, ESRRA, ESRRG, ETS1, ETS2, ETV1, ETV2, ETV3, ETV4, ETV5, ETV6, ETV7, EVX1, EVX2, EWSR1, EYA1, EYA2, EZH1, EZH2, FEV, FEZF1, FHL2, FIZ1, FLI1, FMR1, FOS, FOSB, FOSL1, FOSL2, FOXA1, FOXA2, FOXA3, FOXB1, FOXC1, FOXC2, FOXD1, FOXD2, FOXD3, FOXD4, FOXE1, FOXF1, FOXF2, FOXG1, FOXI1, FOXJ1, FOXJ2, FOXJ3, FOXK1, FOXK2, FOXL1, FOXL2, FOXM1, FOXN2, FOXN3, FOXN4, FOXO1, FOXO3, FOXO4, FOXO6, FOXP1, FOXP2, FOXP4, FOXR2, FOXS1, FUBP1, FUBP3, FUS, GABPA, GABPB1, GABPB2, GATA2, GATA3, GATA4, GATA6, GATAD1, GATAD2A, GATAD2B, GBX2, GCFC2, GFI1, GFI1B, GLI1, GLI2, GLI3, GLI4, GLIS1, GLIS2, GLIS3, GLMP, GMEB1, GMEB2, GNRH1, GON4L, GPBP1, GPBP1L1, GRHL1, GRHL3, GSC, GSX1, GSX2, GTF2A1, GTF2A2, GTF2B, GTF2F1, GTF2H1, GTF2I, GTF2IRD1, GTF2IRD2, GTF2IRD2B, GTF3A, GZF1, HAND1, HAND2, HAVCR2, HAX1, HBP1, HCFC1, HCLS1, HDAC1, HDAC10, HDAC11, HDAC2, HDAC3, HDAC4, HDAC5, HDAC7, HDAC9, HDGF, HDX, HES1, HES2, HES4, HES5, HES6, HES7, HESX1, HEXIM1, HEY1, HEY2, HEYL, HGF, HHEX, HIC1, HIC2, HIF1A, HIF3A, HINFP, HIPK2, HIRA, HIVEP1, HIVEP2, HIVEP3, HLF, HLTF, HLX, HMBOX1, HMG20A, HMG20B, HMGA1, HMGA2, HMGB1, HMGB2, HMGB3, HMGN1, HMGN3, HMGXB3, HMGXB4, HMX1, HMX2, HNF4G, HNRNPD, HNRNPK, HNRNPR, HOMEZ, HOPX, HOXA1, HOXA10, HOXA11, HOXA13, HOXA2, HOXA3, HOXA4, HOXA5, HOXA6, HOXA7, HOXA9, HOXB13, HOXB2, HOXB3, HOXB4, HOXB5, HOXB6, HOXB7, HOXB8, HOXB9, HOXC10, HOXC11, HOXC13, HOXC4, HOXC5, HOXC6, HOXC8, HOXC9, HOXD1, HOXD10, HOXD11, HOXD13, HOXD3, HOXD4, HOXD8, HOXD9, HR, HSF1, HSF2, HSF4, HSPB1, HTATIP2, ID1, ID2, ID3, ID4, IFI16, IFIH1, IKBKB, IKZF2, IKZF4, IKZF5, ILF2, ILF3, ILK, ING1, ING2, ING4, INSM1, INSM2, IRF1, IRF2, IRF3, IRF5, IRF6, IRF7, IRF9, IRX1, IRX2, IRX3, IRX4, IRX5, ISL1, ISL2, JARID2, JAZF1, JDP2, JMJD1C, JUN, JUNB, JUND, KAT2B, KAT5, KAT6A, KCNIP3, KDM2A, KDM4B, KDM4C, KDM6B, KEAP1, KHDRBS1, KHSRP, KIAA1549, KLF1, KLF10, KLF11, KLF12, KLF13, KLF14, KLF15, KLF16, KLF17, KLF2, KLF3, KLF4, KLF5, KLF6, KLF7, KLF8, KLF9, KMT2C, KPNA2, KRABD5, L3MBTL1, L3MBTL3, L3MBTL4, LBX1, LBX2, LCOR, LCORL, LDB1, LDB2, LEF1, LHX1, LHX2, LHX4, LHX5, LHX6, LHX9, LIMD1, LIN28B, LITAF, LMO2, LMO3, LMO4, LMO7, LMX1B, LRRFIP1, LRRFIP2, LYAR, MAEL, MAF, MAF1, MAFA, MAFB, MAFF, MAFG, MAFK, MAL, MAML1, MAP3K7, MAPK1, MAPK14, MAX, MAZ, MBD1, MBD2, MBD3, MBD4, MBTPS2, MCM2, MCM3, MCM5, MCM6, MDM2, MDM4, MECOM, MECP2, MED1, MED15, MED23, MED6, MED8, MEF2A, MEF2C, MEF2D, MEIS1, MEIS2, MEIS3, MEN1, MEOX1, MEOX2, MESP1, MESP2, MGA, MIDEAS, MIER1, MIER2, MIER3, MIS18BP1, MITF, MIXL1, MKRN2, MLLT10, MLLT3, MLX, MLXIP, MLXIPL, MMP9, MNT, MNX1, MRTFA, MSC, MSX1, MSX2, MTA1, MTA2, MTA3, MTF1, MTF2, MXD1, MXD3, MXD4, MXI1, MYB, MYBBP1A, MYBL1, MYBL2, MYC, MYCL, MYCN, MYEF2, MYF6, MYNN, MYRF, MYRFL, MYSM1, MYT1, MZF1, NAB1, NAB2, NANOG, NCOA1, NCOA2, NCOA3, NCOA4, NCOA5, NCOA6, NCOR1, NCOR2, NDN, NELFB, NELFCD, NEUROD1, NEUROD4, NEUROG2, NF1, NFAT5, NFATC1, NFATC2, NFATC2IP, NFATC3, NFATC4, NFE2, NFE2L1, NFE2L2, NFE2L3, NFIA, NFIB, NFIC, NFIL3, NFIX, NFKB1, NFKB2, NFKBIA, NFKBIB, NFKBIZ, NFRKB, NFX1, NFXL1, NFYA, NFYB, NFYC, NHLH1, NKRF, NME2, NONO, NOTCH1, NOTCH2, NOTCH3, NOTCH4, NPAS1, NPAS2, NPAS3, NPM1, NR0B1, NR1D1, NR1D2, NR1H2, NR1H3, NR1H4, NR1I3, NR2C1, NR2C2, NR2E1, NR2E3, NR2F1, NR2F2, NR2F6, NR3C1, NR3C2, NR4A1, NR4A2, NR4A3, NR5A2, NR6A1, NRF1, NRIP1, NRL, NSD2, NSD3, NUPR1, OLIG1, OLIG2, ONECUT1, ONECUT2, OSR1, OSR2, OTP, OTX1, OTX2, OVOL2, PA2G4, PARP1, PARP12, PATZ1, PAWR, PAX1, PAX2, PAX3, PAX6, PAX8, PAX9, PAXBP1, PBRM1, PBX1, PBX2, PBX3, PBX4, PCBD1, PCBP2, PCGF2, PDCD11, PEG3, PELP1, PER1, PER2, PHB1, PHB2, PHF10, PHF12, PHF2, PHF8, PHTF1, PIAS1, PIAS2, PIAS3, PIAS4, PIR, PITX1, PITX2, PITX3, PKNOX1, PKNOX2, PLAG1, PLAGL1, PLAGL2, PLEK, PLSCR1, PML, PMS1, PNN, POLR1A, POLR1H, POU2AF1, POU2F1, POU2F2, POU2F3, POU3F1, POU3F2, POU3F3, POU3F4, POU4F1, POU5F1, POU5F1B, POU5F2, POU6F1, PPARA, PPARD, PPARG, PPARGC1A, PPARGC1B, PRDM1, PRDM10, PRDM11, PRDM12, PRDM13, PRDM15, PRDM16, PRDM2, PRDM4, PRDM5, PRDM6, PRDM8, PREB, PROX1, PRRX1, PRRX2, PTHLH, PTMA, PTTG1, PURA, PURB, PURG, PWP1, PYGO2, RAD51, RAF1, RAG1, RALA, RARA, RARB, RARG, RB1, RB1CC1, RBAK, RBBP7, RBCK1, RBL1, RBL2, RBMX, RBPJ, RCOR1, RCOR2, RCOR3, REL, RELA, RELB, REPIN1, RERE, REST, RFX1, RFX2, RFX3, RFX4, RFX5, RFX7, RFX8, RFXANK, RFXAP, RHOXF1, RIGI, RIT1, RLF, RNF14, RNF2, RORA, RORB, RPS6KA5, RREB1, RUNX1, RUNX1T1, RUNX2, RUNX3, RUVBL1, RUVBL2, RXRA, RXRB, RXRG, SALL1, SALL2, SALL3, SALL4, SAMD11, SATB1, SATB2, SCAND1, SCD5, SCRT1, SCX, SEC14L2, SERTAD1, SETBP1, SETDB1, SETDB2, SF1, SFPQ, SHH, SHOX2, SIM1, SIM2, SIN3A, SIN3B, SIRT1, SIRT2, SIRT3, SIRT5, SIX1, SIX2, SIX3, SIX4, SIX5, SIX6, SKI, SKIL, SLC2A4RG, SMAD1, SMAD2, SMAD3, SMAD4, SMAD5, SMAD6, SMAD7, SMAD9, SMARCA1, SMARCA2, SMARCA4, SMARCA5, SMARCAL1, SMARCB1, SMARCC1, SMARCC2, SMARCD1, SMARCE1, SMG6, SMURF1, SMURF2, SNAI1, SNAI2, SNAPC4, SND1, SNIP1, SNW1, SOHLH2, SON, SOX1, SOX10, SOX11, SOX12, SOX13, SOX14, SOX15, SOX18, SOX2, SOX21, SOX3, SOX30, SOX4, SOX5, SOX6, SOX7, SOX8, SOX9, SP1, SP100, SP110, SP140, SP140L, SP2, SP3, SP4, SP5, SP6, SP8, SP9, SPEN, SPI1, SRCAP, SREBF1, SREBF2, SRF, SRRT, SRSF1, SSB, SSRP1, STAT1, STAT2, STAT3, STAT4, STAT5A, STAT5B, STAT6, SUB1, SUFU, SUGP1, SUPT3H, SUZ12, SYT1, TADA2A, TADA2B, TAF1, TAF12, TAF4, TAF4B, TAF5, TAF9, TAL2, TARDBP, TAX1BP1, TAX1BP3, TBC1D22A, TBL1X, TBP, TBPL1, TBR1, TBX1, TBX15, TBX18, TBX19, TBX2, TBX21, TBX3, TBX5, TBX6, TCF12, TCF19, TCF20, TCF21, TCF23, TCF24, TCF25, TCF3, TCF4, TCF7, TCF7L1, TCF7L2, TCFL5, TEAD1, TEAD2, TEAD3, TEAD4, TEF, TERF1, TERF2, TET2, TFAM, TFAP2A, TFAP2B, TFAP2C, TFAP2E, TFAP4, TFB1M, TFCP2, TFCP2L1, TFDP1, TFDP2, TFE3, TFEB, TFPT, TGFB1, TGFB1I1, TGIF1, TGIF2, THAP1, THAP10, THAP11, THAP2, THAP3, THAP4, THAP5, THAP6, THAP7, THAP8, THAP9, THRA, THRAP3, THRB, THYN1, TIAL1, TLE2, TLE3, TLE5, TLR4, TLX1, TLX2, TLX3, TMF1, TNF, TNFAIP3, TOB1, TOP2B, TOX, TOX2, TOX3, TOX4, TP53, TP53BP1, TP63, TP73, TRAF6, TRERF1, TRIB3, TRIM13, TRIM16, TRIM22, TRIM24, TRIM25, TRIM28, TRIM32, TRIP6, TRPS1, TRRAP, TSC22D1, TSC22D2, TSC22D3, TSC22D4, TSG101, TSHZ1, TSHZ2, TSHZ3, TTF1, TTF2, TUB, TULP3, TULP4, TWIST1, TWIST2, UBE2K, UBP1, UBTF, UHRF1, UPF1, UPF2, URI1, USF1, USF2, USF3, VAX1, VAX2, VDR, VEZF1, VHL, VSX1, WDHD1, WDR5, WIZ, WNT5A, WT1, WWP1, WWTR1, XBP1, XPA, XPC, XRCC5, XRCC6, YBX1, YBX2, YBX3, YEATS4, YY1, YY2, ZBED1, ZBED3, ZBED4, ZBED5, ZBED6, ZBTB1, ZBTB10, ZBTB11, ZBTB14, ZBTB16, ZBTB17, ZBTB18, ZBTB2, ZBTB20, ZBTB21, ZBTB22, ZBTB24, ZBTB25, ZBTB26, ZBTB3, ZBTB33, ZBTB34, ZBTB35, ZBTB37, ZBTB38, ZBTB39, ZBTB4, ZBTB40, ZBTB41, ZBTB42, ZBTB43, ZBTB44, ZBTB45, ZBTB46, ZBTB47, ZBTB48, ZBTB49, ZBTB5, ZBTB6, ZBTB7A, ZBTB7B, ZBTB7C, ZBTB8A, ZBTB8B, ZEB1, ZEB2, ZFAT, ZFHX2, ZFHX3, ZFHX4, ZFP1, ZFP14, ZFP2, ZFP28, ZFP3, ZFP30, ZFP36, ZFP36L1, ZFP36L2, ZFP37, ZFP41, ZFP62, ZFP64, ZFP69, ZFP69B, ZFP82, ZFP90, ZFP91, ZFP92, ZFPM1, ZFPM2, ZFX, ZFY, ZGLP1, ZHX1, ZHX2, ZHX3, ZIC1, ZIC2, ZIC4, ZIC5, ZIK1, ZIM2, ZKSCAN1, ZKSCAN2, ZKSCAN3, ZKSCAN4, ZKSCAN5, ZKSCAN7, ZKSCAN8, ZMAT1, ZMAT3, ZMIZ1, ZMIZ2, ZMYND11, ZNF10, ZNF100, ZNF101, ZNF107, ZNF112, ZNF114, ZNF117, ZNF12, ZNF121, ZNF124, ZNF132, ZNF133, ZNF134, ZNF135, ZNF136, ZNF138, ZNF14, ZNF140, ZNF141, ZNF142, ZNF143, ZNF146, ZNF148, ZNF154, ZNF155, ZNF16, ZNF160, ZNF165, ZNF169, ZNF17, ZNF174, ZNF175, ZNF177, ZNF18, ZNF180, ZNF181, ZNF182, ZNF184, ZNF189, ZNF19, ZNF195, ZNF197, ZNF2, ZNF20, ZNF200, ZNF202, ZNF205, ZNF207, ZNF211, ZNF212, ZNF213, ZNF214, ZNF215, ZNF217, ZNF219, ZNF22, ZNF221, ZNF222, ZNF223, ZNF224, ZNF225, ZNF226, ZNF227, ZNF229, ZNF23, ZNF230, ZNF232, ZNF233, ZNF234, ZNF235, ZNF236, ZNF239, ZNF24, ZNF248, ZNF25, ZNF250, ZNF251, ZNF253, ZNF254, ZNF256, ZNF257, ZNF26, ZNF260, ZNF263, ZNF264, ZNF266, ZNF267, ZNF268, ZNF273, ZNF274, ZNF275, ZNF276, ZNF277, ZNF28, ZNF280B, ZNF280C, ZNF280D, ZNF281, ZNF282, ZNF283, ZNF284, ZNF285, ZNF286A, ZNF287, ZNF292, ZNF296, ZNF3, ZNF30, ZNF300, ZNF302, ZNF304, ZNF311, ZNF316, ZNF317, ZNF318, ZNF319, ZNF32, ZNF320, ZNF322, ZNF324, ZNF324B, ZNF326, ZNF329, ZNF331, ZNF333, ZNF334, ZNF335, ZNF337, ZNF33A, ZNF33B, ZNF34, ZNF341, ZNF343, ZNF345, ZNF347, ZNF35, ZNF350, ZNF354A, ZNF354B, ZNF354C, ZNF358, ZNF362, ZNF367, ZNF37A, ZNF382, ZNF383, ZNF384, ZNF385A, ZNF385B, ZNF391, ZNF394, ZNF395, ZNF396, ZNF397, ZNF398, ZNF404, ZNF407, ZNF408, ZNF41, ZNF410, ZNF414, ZNF415, ZNF416, ZNF417, ZNF418, ZNF419, ZNF420, ZNF423, ZNF425, ZNF426, ZNF429, ZNF43, ZNF430, ZNF431, ZNF432, ZNF433, ZNF436, ZNF438, ZNF439, ZNF44, ZNF440, ZNF441, ZNF442, ZNF443, ZNF444, ZNF445, ZNF446, ZNF449, ZNF45, ZNF454, ZNF460, ZNF461, ZNF462, ZNF467, ZNF468, ZNF469, ZNF470, ZNF471, ZNF473, ZNF48, ZNF480, ZNF483, ZNF484, ZNF485, ZNF486, ZNF487, ZNF488, ZNF490, ZNF491, ZNF492, ZNF493, ZNF496, ZNF497, ZNF500, ZNF501, ZNF502, ZNF503, ZNF506, ZNF507, ZNF510, ZNF511, ZNF512, ZNF512B, ZNF513, ZNF514, ZNF516, ZNF517, ZNF518A, ZNF518B, ZNF519, ZNF521, ZNF524, ZNF525, ZNF526, ZNF527, ZNF528, ZNF529, ZNF530, ZNF532, ZNF534, ZNF536, ZNF540, ZNF541, ZNF543, ZNF544, ZNF546, ZNF547, ZNF548, ZNF549, ZNF550, ZNF551, ZNF552, ZNF554, ZNF555, ZNF556, ZNF557, ZNF558, ZNF559, ZNF560, ZNF561, ZNF562, ZNF563, ZNF564, ZNF565, ZNF566, ZNF567, ZNF568, ZNF569, ZNF57, ZNF570, ZNF571, ZNF572, ZNF573, ZNF574, ZNF575, ZNF576, ZNF577, ZNF578, ZNF579, ZNF580, ZNF581, ZNF582, ZNF583, ZNF584, ZNF585A, ZNF585B, ZNF586, ZNF587, ZNF587B, ZNF589, ZNF592, ZNF594, ZNF595, ZNF596, ZNF597, ZNF599, ZNF600, ZNF605, ZNF606, ZNF607, ZNF608, ZNF609, ZNF610, ZNF611, ZNF613, ZNF614, ZNF615, ZNF616, ZNF618, ZNF619, ZNF620, ZNF621, ZNF622, ZNF623, ZNF624, ZNF625, ZNF626, ZNF627, ZNF628, ZNF629, ZNF630, ZNF639, ZNF641, ZNF644, ZNF646, ZNF649, ZNF652, ZNF653, ZNF654, ZNF655, ZNF658, ZNF66, ZNF660, ZNF662, ZNF664, ZNF665, ZNF667, ZNF668, ZNF669, ZNF670, ZNF671, ZNF672, ZNF674, ZNF675, ZNF676, ZNF677, ZNF678, ZNF679, ZNF680, ZNF681, ZNF682, ZNF684, ZNF687, ZNF688, ZNF689, ZNF69, ZNF691, ZNF692, ZNF695, ZNF696, ZNF697, ZNF699, ZNF7, ZNF70, ZNF700, ZNF701, ZNF704, ZNF706, ZNF707, ZNF708, ZNF709, ZNF71, ZNF710, ZNF711, ZNF713, ZNF714, ZNF716, ZNF717, ZNF718, ZNF721, ZNF726, ZNF727, ZNF729, ZNF730, ZNF736, ZNF737, ZNF74, ZNF740, ZNF746, ZNF747, ZNF749, ZNF75A, ZNF75D, ZNF76, ZNF761, ZNF763, ZNF764, ZNF765, ZNF766, ZNF768, ZNF77, ZNF770, ZNF771, ZNF772, ZNF773, ZNF774, ZNF775, ZNF776, ZNF777, ZNF778, ZNF780A, ZNF780B, ZNF782, ZNF783, ZNF784, ZNF785, ZNF786, ZNF787, ZNF789, ZNF79, ZNF790, ZNF791, ZNF792, ZNF793, ZNF799, ZNF8, ZNF800, ZNF805, ZNF808, ZNF81, ZNF813, ZNF814, ZNF816, ZNF821, ZNF823, ZNF827, ZNF829, ZNF83, ZNF835, ZNF836, ZNF837, ZNF84, ZNF841, ZNF844, ZNF845, ZNF846, ZNF85, ZNF850, ZNF852, ZNF853, ZNF860, ZNF865, ZNF875, ZNF878, ZNF879, ZNF880, ZNF883, ZNF888, ZNF891, ZNF90, ZNF91, ZNF92, ZNF93, ZNF98, ZNF99, ZNFX1, ZSCAN1, ZSCAN12, ZSCAN16, ZSCAN18, ZSCAN2, ZSCAN20, ZSCAN21, ZSCAN22, ZSCAN23, ZSCAN25, ZSCAN26, ZSCAN29, ZSCAN30, ZSCAN31, ZSCAN32, ZSCAN5A, ZSCAN9, ZXDA, ZXDB, ZXDC, ZZZ3

Column: 401_2024_2831_MOESM4_ESM.xlsx-9_-_Raw_Scores_Wang-GTR
Genes (1848): AATF, ABL1, ADNP, ADNP2, AEBP2, AFF1, AFF2, AFF3, AFF4, AHCTF1, AHR, AHRR, AIP, AIRE, AKNA, ALX3, ALX4, ANKRD1, ANKRD30A, APBB1, APC, APEX1, AR, ARGFX, ARID1A, ARID1B, ARID2, ARID3A, ARID3B, ARID3C, ARID4A, ARID4B, ARID5A, ARID5B, ARL6IP5, ARNT, ARNT2, ARX, ASCL1, ASCL2, ASCL4, ASCL5, ASH1L, ASXL1, ATF1, ATF2, ATF3, ATF4, ATF5, ATF6, ATF6B, ATF7, ATM, ATMIN, ATOH1, ATOH7, ATOH8, ATRX, BACH1, BACH2, BARD1, BARHL1, BARHL2, BARX1, BARX2, BATF, BATF2, BATF3, BAZ2A, BAZ2B, BBX, BCL11A, BCL11B, BCL3, BCL6, BCL6B, BCLAF1, BDP1, BHLHA9, BHLHE22, BHLHE40, BHLHE41, BIN1, BLZF1, BMAL1, BMAL2, BMI1, BMP4, BMP6, BNC1, BNC2, BPTF, BRCA1, BRCA2, BRD7, BRIP1, BRPF1, BSX, BTAF1, BTF3, BTG2, BUB3, CAMTA1, CAMTA2, CAPN15, CARF, CARHSP1, CASZ1, CBFA2T3, CBFB, CBX6, CBX7, CBX8, CC2D1A, CCDC88A, CCND1, CD7, CDC5L, CDCA7L, CDIP1, CDX1, CEBPA, CEBPB, CEBPD, CEBPE, CEBPG, CEBPZ, CENPA, CENPT, CHD1, CHD4, CHD7, CHD8, CIC, CIITA, CITED2, CIZ1, CLOCK, CNBP, CNOT3, CNOT7, CNOT8, COP1, COPS5, CPEB1, CRABP2, CREB1, CREB3, CREB3L1, CREB3L2, CREB3L3, CREB3L4, CREB5, CREBBP, CREBL2, CREBRF, CREBZF, CREG1, CREM, CRTC1, CRX, CRY1, CSDC2, CSDE1, CSF1, CSRNP1, CSRNP2, CSRNP3, CTBP1, CTCF, CTCFL, CTF1, CTNNB1, CTNNBIP1, CTR9, CUX1, CUX2, DAB2, DACH1, DACH2, DAXX, DBP, DBX2, DDB1, DDB2, DDIT3, DDX5, DDX54, DEAF1, DEDD, DEK, DENND4A, DLX1, DLX2, DLX3, DLX4, DLX5, DLX6, DMAP1, DMBX1, DMP1, DMRT1, DMRT2, DMRT3, DMRTA1, DMRTA2, DMRTC1, DMRTC1B, DMRTC2, DMTF1, DNAJC1, DNAJC2, DNMT1, DNMT3A, DNMT3B, DNMT3L, DOT1L, DPRX, DR1, DRAP1, DRGX, DTX1, DUX4, DUXA, E2F1, E2F2, E2F3, E2F4, E2F5, E2F6, E2F7, E2F8, E4F1, EAF1, EAPP, EBF1, EBF2, EBF3, EBF4, ECD, EDN1, EED, EGF, EGR1, EGR2, EGR3, EGR4, EHF, EHMT1, EHMT2, EIF2AK2, ELF1, ELF2, ELF3, ELF4, ELF5, ELK1, ELK3, ELK4, ELL, ELP2, ELP3, EMX1, EMX2, EN1, EN2, ENO1, EOMES, EP300, EPAS1, EPC1, EPO, EPOR, ERCC2, ERF, ERG, ESR1, ESR2, ESRRA, ESRRB, ESRRG, ETS1, ETS2, ETV1, ETV2, ETV3, ETV3L, ETV4, ETV5, ETV6, ETV7, EVX2, EWSR1, EYA1, EYA2, EZH1, EZH2, FEV, FEZF1, FEZF2, FHL2, FIGLA, FIZ1, FLI1, FMR1, FOS, FOSB, FOSL1, FOSL2, FOXA2, FOXA3, FOXB1, FOXC1, FOXC2, FOXD1, FOXD2, FOXD3, FOXD4, FOXD4L1, FOXD4L5, FOXD4L6, FOXE3, FOXF1, FOXF2, FOXG1, FOXH1, FOXJ1, FOXJ2, FOXJ3, FOXK1, FOXK2, FOXL1, FOXL2, FOXM1, FOXN2, FOXN3, FOXN4, FOXO1, FOXO3, FOXO4, FOXO6, FOXP1, FOXP2, FOXP3, FOXP4, FOXQ1, FOXR1, FOXS1, FUBP1, FUBP3, FUS, GABPA, GABPB1, GABPB2, GATA1, GATA2, GATA3, GATA4, GATA5, GATA6, GATAD1, GATAD2A, GATAD2B, GBX1, GBX2, GCFC2, GCGR, GCM1, GCM2, GFI1, GFI1B, GLI1, GLI2, GLI3, GLI4, GLIS1, GLIS2, GLIS3, GLMP, GMEB1, GMEB2, GNRH1, GON4L, GPBP1, GPBP1L1, GRHL1, GRHL2, GRHL3, GRIN1, GSC, GSX1, GTF2A1, GTF2A2, GTF2B, GTF2F1, GTF2H1, GTF2I, GTF2IRD1, GTF2IRD2, GTF2IRD2B, GTF3A, GZF1, HAND2, HAVCR2, HAX1, HBP1, HCFC1, HCLS1, HDAC1, HDAC10, HDAC11, HDAC2, HDAC3, HDAC4, HDAC5, HDAC7, HDAC9, HDGF, HDX, HES1, HES2, HES4, HES5, HES6, HES7, HESX1, HEXIM1, HEY1, HEY2, HEYL, HGF, HHEX, HIC1, HIC2, HIF1A, HIF3A, HINFP, HIPK2, HIRA, HIVEP1, HIVEP2, HIVEP3, HLF, HLTF, HLX, HMBOX1, HMG20A, HMG20B, HMGA1, HMGA2, HMGB1, HMGB2, HMGB3, HMGN1, HMGN3, HMGXB3, HMGXB4, HMX1, HNF1A, HNF1B, HNF4A, HNF4G, HNRNPD, HNRNPK, HNRNPR, HOMEZ, HOPX, HOXA1, HOXA11, HOXA13, HOXA2, HOXA3, HOXA7, HOXA9, HOXB13, HOXB2, HOXB3, HOXB6, HOXB7, HOXC10, HOXC11, HOXC13, HOXC4, HOXD1, HOXD10, HOXD11, HOXD13, HOXD3, HOXD8, HOXD9, HR, HSF1, HSF2, HSF4, HSF5, HSFY1, HSFY2, HSPB1, HTATIP2, ID1, ID2, ID3, ID4, IFI16, IFIH1, IKBKB, IKZF1, IKZF2, IKZF3, IKZF4, IKZF5, IL10, ILF2, ILF3, ILK, ING1, ING2, ING4, INSM1, INSM2, IRF1, IRF2, IRF3, IRF4, IRF5, IRF6, IRF7, IRF8, IRX1, IRX2, IRX3, IRX5, IRX6, ISL1, ISL2, JARID2, JAZF1, JDP2, JMJD1C, JUN, JUNB, JUND, KAT2B, KAT5, KAT6A, KCNIP3, KDM2A, KDM4B, KDM4C, KDM6B, KEAP1, KHDRBS1, KHSRP, KIAA1549, KLF1, KLF10, KLF11, KLF12, KLF13, KLF15, KLF16, KLF17, KLF2, KLF3, KLF4, KLF5, KLF6, KLF7, KLF8, KLF9, KMT2C, KPNA2, KRABD5, L3MBTL1, L3MBTL3, L3MBTL4, LBX1, LBX2, LCOR, LCORL, LDB1, LDB2, LEF1, LHX1, LHX2, LHX3, LHX4, LHX5, LHX6, LHX8, LHX9, LIMD1, LIN28A, LIN28B, LITAF, LMO2, LMO3, LMO4, LMO7, LMX1A, LMX1B, LRRFIP1, LRRFIP2, LTF, LYAR, LYL1, MAEL, MAF, MAF1, MAFA, MAFB, MAFF, MAFG, MAFK, MAL, MAML1, MAP3K7, MAPK1, MAPK14, MAX, MAZ, MBD1, MBD2, MBD3, MBD4, MBTPS2, MCM2, MCM3, MCM5, MCM6, MDM2, MDM4, MECOM, MECP2, MED1, MED15, MED23, MED6, MED8, MEF2A, MEF2C, MEF2D, MEIOSIN, MEIS1, MEIS2, MEIS3, MEN1, MEOX1, MEOX2, MESP1, MESP2, MGA, MIDEAS, MIER1, MIER2, MIER3, MIS18BP1, MITF, MIXL1, MKRN2, MKX, MLLT10, MLLT3, MLX, MLXIP, MLXIPL, MMP9, MNT, MNX1, MRTFA, MSC, MSX1, MSX2, MTA1, MTA2, MTA3, MTF1, MTF2, MXD1, MXD3, MXD4, MXI1, MYB, MYBBP1A, MYBL1, MYBL2, MYC, MYCL, MYCN, MYEF2, MYNN, MYOCD, MYOD1, MYRF, MYRFL, MYSM1, MYT1, MYT1L, MZF1, NAB1, NAB2, NANOG, NANOGNB, NCOA1, NCOA2, NCOA3, NCOA4, NCOA5, NCOA6, NCOR1, NCOR2, NDN, NELFB, NELFCD, NEUROD1, NEUROD2, NEUROD4, NEUROD6, NEUROG1, NEUROG2, NEUROG3, NF1, NFAT5, NFATC1, NFATC2, NFATC2IP, NFATC3, NFATC4, NFE2, NFE2L1, NFE2L2, NFE2L3, NFIA, NFIB, NFIC, NFIL3, NFIX, NFKB1, NFKB2, NFKBIA, NFKBIB, NFKBIZ, NFRKB, NFX1, NFXL1, NFYA, NFYB, NFYC, NHLH1, NHLH2, NKRF, NME2, NOBOX, NONO, NOTCH1, NOTCH2, NOTCH3, NOTCH4, NOTO, NPAS1, NPAS2, NPAS3, NPAS4, NPM1, NR0B1, NR1D1, NR1D2, NR1H2, NR1H3, NR1H4, NR1I2, NR1I3, NR2C1, NR2C2, NR2E1, NR2E3, NR2F1, NR2F2, NR2F6, NR3C1, NR3C2, NR4A1, NR4A2, NR4A3, NR5A1, NR5A2, NR6A1, NRF1, NRIP1, NRL, NSD2, NSD3, NUPR1, OLIG1, OLIG2, ONECUT1, ONECUT2, ONECUT3, OSR1, OSR2, OTP, OTX1, OTX2, OVOL2, OVOL3, PA2G4, PARP1, PARP12, PATZ1, PAWR, PAX1, PAX2, PAX3, PAX5, PAX6, PAX7, PAX8, PAX9, PAXBP1, PBRM1, PBX1, PBX2, PBX3, PBX4, PCBD1, PCBP2, PCGF2, PDCD11, PDX1, PELP1, PER1, PER2, PGR, PHB1, PHB2, PHF10, PHF12, PHF2, PHF8, PHOX2A, PHOX2B, PHTF1, PIAS1, PIAS2, PIAS3, PIAS4, PIR, PITX1, PITX2, PITX3, PKNOX1, PKNOX2, PLAG1, PLAGL1, PLAGL2, PLEK, PLSCR1, PML, PMS1, PNN, POLR1A, POLR1H, POU1F1, POU2AF1, POU2F1, POU2F2, POU2F3, POU3F1, POU3F2, POU3F3, POU3F4, POU4F1, POU4F2, POU4F3, POU5F1, POU5F1B, POU6F1, POU6F2, PPARA, PPARD, PPARG, PPARGC1A, PPARGC1B, PRDM1, PRDM10, PRDM11, PRDM12, PRDM13, PRDM14, PRDM15, PRDM16, PRDM2, PRDM4, PRDM5, PRDM6, PRDM8, PRDM9, PREB, PRL, PROP1, PROX1, PROX2, PRRX1, PRRX2, PTF1A, PTH, PTHLH, PTMA, PTTG1, PURA, PURB, PURG, PWP1, PYGO2, RAD51, RAF1, RAG1, RALA, RARA, RARB, RARG, RAX, RAX2, RB1, RB1CC1, RBBP7, RBCK1, RBL1, RBL2, RBMX, RBPJ, RBPJL, RCOR1, RCOR2, RCOR3, REL, RELA, RELB, RERE, REST, RFX1, RFX2, RFX3, RFX4, RFX5, RFX6, RFX7, RFX8, RFXANK, RFXAP, RHOXF1, RIGI, RIT1, RLF, RNF14, RNF2, RORA, RORB, RORC, RPS6KA5, RREB1, RUNX1, RUNX1T1, RUNX2, RUNX3, RUVBL1, RUVBL2, RXRA, RXRB, RXRG, SALL1, SALL2, SALL3, SALL4, SAMD11, SATB2, SCAND1, SCD5, SCRT1, SCX, SEC14L2, SERTAD1, SETBP1, SETDB1, SETDB2, SF1, SFPQ, SHH, SHOX, SHOX2, SIM1, SIM2, SIN3A, SIN3B, SIRT1, SIRT2, SIRT3, SIRT5, SIX1, SIX2, SIX3, SIX4, SIX5, SIX6, SKI, SKIL, SLA2, SLC2A4RG, SMAD1, SMAD2, SMAD3, SMAD4, SMAD5, SMAD6, SMAD7, SMAD9, SMARCA1, SMARCA2, SMARCA4, SMARCA5, SMARCAL1, SMARCB1, SMARCC1, SMARCC2, SMARCD1, SMARCE1, SMG6, SMURF1, SMURF2, SMYD1, SNAI1, SNAI2, SNAI3, SNAPC4, SND1, SNIP1, SNW1, SOHLH1, SOHLH2, SON, SOX1, SOX10, SOX11, SOX12, SOX13, SOX14, SOX15, SOX2, SOX21, SOX3, SOX30, SOX4, SOX5, SOX6, SOX7, SOX8, SOX9, SP1, SP100, SP110, SP140, SP140L, SP2, SP3, SP4, SP5, SP6, SP7, SP8, SP9, SPDEF, SPEN, SPI1, SPIB, SPIC, SRCAP, SREBF1, SREBF2, SRF, SRRT, SRSF1, SRY, SSB, SSRP1, ST18, STAT1, STAT2, STAT3, STAT4, STAT5A, STAT5B, STAT6, SUB1, SUFU, SUGP1, SUPT3H, SUZ12, SYT1, TADA2A, TADA2B, TAF1, TAF12, TAF4, TAF4B, TAF5, TAL1, TAL2, TARDBP, TAX1BP1, TAX1BP3, TBC1D22A, TBL1X, TBP, TBPL1, TBR1, TBX1, TBX10, TBX15, TBX18, TBX19, TBX2, TBX20, TBX21, TBX22, TBX3, TBX4, TBX5, TBX6, TBXT, TCF12, TCF15, TCF19, TCF20, TCF23, TCF24, TCF25, TCF3, TCF4, TCF7, TCF7L1, TCF7L2, TCFL5, TEAD1, TEAD2, TEAD3, TEAD4, TEF, TERF1, TERF2, TET2, TFAM, TFAP2A, TFAP2B, TFAP2C, TFAP2D, TFAP2E, TFAP4, TFB1M, TFCP2, TFCP2L1, TFDP1, TFDP2, TFE3, TFEB, TFEC, TFPT, TGFB1, TGFB1I1, TGIF1, TGIF2, THAP1, THAP10, THAP11, THAP2, THAP3, THAP4, THAP5, THAP6, THAP7, THAP8, THAP9, THRA, THRAP3, THRB, THYN1, TIAL1, TLE2, TLE3, TLE5, TLR4, TLX1, TLX2, TLX3, TMF1, TNF, TNFAIP3, TOB1, TOP2B, TOX, TOX2, TOX3, TOX4, TP53, TP53BP1, TP63, TP73, TPRX1, TRAF6, TRERF1, TRIB3, TRIM13, TRIM16, TRIM22, TRIM24, TRIM25, TRIM28, TRIM32, TRIP6, TRPS1, TRRAP, TSC22D1, TSC22D2, TSC22D3, TSC22D4, TSG101, TSHZ1, TSHZ2, TSHZ3, TTF1, TTF2, TUB, TULP1, TULP2, TULP3, TULP4, TWIST1, TWIST2, UBE2K, UBP1, UBTF, UHRF1, UNCX, UPF1, UPF2, URI1, USF1, USF2, USF3, UTF1, VAX1, VAX2, VDR, VENTX, VEZF1, VHL, VSX1, VSX2, WDHD1, WDR5, WIZ, WNT5A, WT1, WWP1, WWTR1, XBP1, XPA, XPC, XRCC5, XRCC6, YBX1, YBX2, YBX3, YEATS4, YY1, ZBED2, ZBED3, ZBED4, ZBED5, ZBTB1, ZBTB10, ZBTB11, ZBTB12, ZBTB14, ZBTB16, ZBTB17, ZBTB18, ZBTB2, ZBTB20, ZBTB21, ZBTB22, ZBTB24, ZBTB25, ZBTB26, ZBTB3, ZBTB32, ZBTB33, ZBTB34, ZBTB35, ZBTB37, ZBTB38, ZBTB39, ZBTB4, ZBTB40, ZBTB41, ZBTB42, ZBTB43, ZBTB44, ZBTB45, ZBTB46, ZBTB47, ZBTB48, ZBTB49, ZBTB5, ZBTB6, ZBTB7A, ZBTB7B, ZBTB7C, ZBTB8A, ZEB1, ZEB2, ZFAT, ZFHX2, ZFHX3, ZFHX4, ZFP1, ZFP14, ZFP2, ZFP28, ZFP3, ZFP30, ZFP36, ZFP36L1, ZFP36L2, ZFP37, ZFP41, ZFP42, ZFP57, ZFP62, ZFP64, ZFP69, ZFP69B, ZFP82, ZFP90, ZFP91, ZFP92, ZFPM1, ZFPM2, ZFX, ZFY, ZGLP1, ZGPAT, ZHX1, ZHX2, ZHX3, ZIC1, ZIC2, ZIC3, ZIC4, ZIC5, ZIK1, ZIM2, ZIM3, ZKSCAN1, ZKSCAN2, ZKSCAN3, ZKSCAN4, ZKSCAN5, ZKSCAN7, ZKSCAN8, ZMAT1, ZMAT3, ZMIZ1, ZMIZ2, ZMYND11, ZNF10, ZNF100, ZNF101, ZNF107, ZNF112, ZNF114, ZNF117, ZNF12, ZNF121, ZNF124, ZNF132, ZNF133, ZNF134, ZNF135, ZNF136, ZNF138, ZNF14, ZNF140, ZNF141, ZNF142, ZNF143, ZNF146, ZNF148, ZNF154, ZNF155, ZNF157, ZNF16, ZNF160, ZNF165, ZNF169, ZNF175, ZNF18, ZNF180, ZNF181, ZNF182, ZNF184, ZNF189, ZNF19, ZNF195, ZNF197, ZNF2, ZNF20, ZNF200, ZNF202, ZNF205, ZNF207, ZNF208, ZNF211, ZNF212, ZNF213, ZNF214, ZNF215, ZNF217, ZNF219, ZNF22, ZNF221, ZNF224, ZNF225, ZNF226, ZNF227, ZNF229, ZNF23, ZNF230, ZNF232, ZNF233, ZNF234, ZNF235, ZNF236, ZNF239, ZNF24, ZNF248, ZNF25, ZNF250, ZNF251, ZNF253, ZNF254, ZNF256, ZNF257, ZNF26, ZNF260, ZNF263, ZNF264, ZNF266, ZNF267, ZNF268, ZNF273, ZNF274, ZNF275, ZNF276, ZNF277, ZNF28, ZNF280A, ZNF280B, ZNF280C, ZNF280D, ZNF281, ZNF282, ZNF283, ZNF284, ZNF287, ZNF292, ZNF296, ZNF3, ZNF30, ZNF300, ZNF302, ZNF304, ZNF311, ZNF316, ZNF317, ZNF318, ZNF319, ZNF32, ZNF320, ZNF322, ZNF324, ZNF324B, ZNF326, ZNF329, ZNF331, ZNF333, ZNF334, ZNF335, ZNF337, ZNF33A, ZNF33B, ZNF34, ZNF341, ZNF343, ZNF345, ZNF347, ZNF35, ZNF350, ZNF354A, ZNF354B, ZNF354C, ZNF358, ZNF362, ZNF366, ZNF367, ZNF37A, ZNF382, ZNF383, ZNF384, ZNF385A, ZNF385B, ZNF391, ZNF394, ZNF395, ZNF396, ZNF397, ZNF398, ZNF404, ZNF407, ZNF408, ZNF41, ZNF414, ZNF415, ZNF416, ZNF417, ZNF418, ZNF420, ZNF423, ZNF425, ZNF426, ZNF429, ZNF43, ZNF430, ZNF431, ZNF432, ZNF433, ZNF436, ZNF438, ZNF439, ZNF44, ZNF440, ZNF441, ZNF442, ZNF444, ZNF445, ZNF446, ZNF449, ZNF45, ZNF454, ZNF460, ZNF461, ZNF462, ZNF467, ZNF468, ZNF469, ZNF470, ZNF471, ZNF473, ZNF479, ZNF48, ZNF480, ZNF483, ZNF484, ZNF485, ZNF486, ZNF487, ZNF488, ZNF490, ZNF491, ZNF492, ZNF493, ZNF496, ZNF497, ZNF500, ZNF501, ZNF502, ZNF503, ZNF506, ZNF507, ZNF510, ZNF511, ZNF512, ZNF512B, ZNF513, ZNF514, ZNF516, ZNF517, ZNF518A, ZNF518B, ZNF519, ZNF521, ZNF524, ZNF525, ZNF526, ZNF527, ZNF528, ZNF529, ZNF530, ZNF532, ZNF534, ZNF536, ZNF540, ZNF541, ZNF543, ZNF544, ZNF546, ZNF547, ZNF549, ZNF550, ZNF551, ZNF552, ZNF554, ZNF555, ZNF556, ZNF557, ZNF558, ZNF559, ZNF560, ZNF561, ZNF562, ZNF563, ZNF565, ZNF566, ZNF567, ZNF568, ZNF569, ZNF57, ZNF570, ZNF571, ZNF572, ZNF573, ZNF574, ZNF575, ZNF576, ZNF577, ZNF578, ZNF579, ZNF580, ZNF582, ZNF583, ZNF584, ZNF585B, ZNF586, ZNF587, ZNF589, ZNF592, ZNF594, ZNF595, ZNF596, ZNF597, ZNF599, ZNF600, ZNF605, ZNF606, ZNF607, ZNF608, ZNF609, ZNF610, ZNF611, ZNF613, ZNF614, ZNF615, ZNF616, ZNF618, ZNF619, ZNF620, ZNF621, ZNF622, ZNF623, ZNF624, ZNF626, ZNF627, ZNF628, ZNF629, ZNF630, ZNF639, ZNF641, ZNF644, ZNF646, ZNF648, ZNF649, ZNF652, ZNF653, ZNF654, ZNF655, ZNF658, ZNF66, ZNF664, ZNF665, ZNF667, ZNF668, ZNF669, ZNF671, ZNF672, ZNF674, ZNF675, ZNF676, ZNF677, ZNF678, ZNF679, ZNF680, ZNF681, ZNF682, ZNF683, ZNF684, ZNF687, ZNF688, ZNF689, ZNF69, ZNF691, ZNF692, ZNF696, ZNF697, ZNF699, ZNF7, ZNF70, ZNF701, ZNF704, ZNF705A, ZNF705G, ZNF706, ZNF707, ZNF708, ZNF71, ZNF710, ZNF711, ZNF714, ZNF716, ZNF717, ZNF718, ZNF721, ZNF726, ZNF727, ZNF728, ZNF729, ZNF730, ZNF732, ZNF735, ZNF736, ZNF737, ZNF74, ZNF740, ZNF746, ZNF749, ZNF750, ZNF75A, ZNF75D, ZNF76, ZNF761, ZNF763, ZNF764, ZNF765, ZNF766, ZNF768, ZNF77, ZNF770, ZNF771, ZNF772, ZNF773, ZNF774, ZNF775, ZNF776, ZNF777, ZNF778, ZNF780A, ZNF780B, ZNF782, ZNF783, ZNF784, ZNF785, ZNF786, ZNF787, ZNF789, ZNF79, ZNF790, ZNF791, ZNF792, ZNF793, ZNF80, ZNF800, ZNF805, ZNF808, ZNF81, ZNF813, ZNF814, ZNF816, ZNF821, ZNF823, ZNF827, ZNF829, ZNF83, ZNF831, ZNF835, ZNF836, ZNF837, ZNF84, ZNF841, ZNF844, ZNF846, ZNF85, ZNF850, ZNF852, ZNF853, ZNF860, ZNF865, ZNF875, ZNF879, ZNF880, ZNF883, ZNF891, ZNF90, ZNF91, ZNF92, ZNF93, ZNF98, ZNF99, ZNFX1, ZSCAN1, ZSCAN12, ZSCAN16, ZSCAN18, ZSCAN2, ZSCAN20, ZSCAN21, ZSCAN22, ZSCAN23, ZSCAN25, ZSCAN26, ZSCAN29, ZSCAN30, ZSCAN31, ZSCAN32, ZSCAN4, ZSCAN5A, ZSCAN9, ZXDA, ZXDB, ZXDC, ZZZ3
